Paper: PMC7385365
Gene lists read by software from the paper's tables and supplementary files (Rummagene). Names were converted to human gene symbols, whatever the organism studied; row order is not kept.

Column: CAS-111-2284.nxml--Description
Caption: can correlate with either better or worse prognosis in cancer. Therefore, we investigated whether FUCA**1**  Correlation analysis between α‐l‐fucosidase 1 (FUCA1) and related genes and markers of immune cells in Tumor Immune Estimation ResourceCorB cellsCD79CD8+ T cellsCD8BDC cellsHLA‐DPA1HLA‐DPB1ITGAXM1NOS2PTGS2M2MS4A4AVSIG4MonocytesCSF1RNeutrophilsCEACAM8ITGAMNKKIR2DL3KIR3DL1KIR3DL2T cell exhaustionGZMBHAVCR2LAG3PDCD1T cell generalCD3DCD3ETAMCCL2IL10TfhIL21Th1STAT1TNFTh2IL13STAT5ATh17STAT3TregTGFB1
Genes (29): LAG3, HAVCR2, VSIG4, IL21, KIR3DL1, MS4A4A, PDCD1, KIR3DL2, STAT1, STIM1, IL13, ITGAM, NOS2, IL10, CSF1R, CD8A, STAT5A, TGFB1, STAT3, KIR2DL3, ITGAX, CD3D, CD8B, CCL2, CD3E, TNF, PTGS2, GZMB, CEACAM8
